Paper: PMC8731227
Source: Rummagene, which extracts columns of genes from supplementary tables. Genes are given as human symbols even where the study used another organism, and not in the table's order.

Column: mmc2.xlsx-Supplementary_Table_1-Unnamed_4
Genes (6): RAVER1, TNF, ICAM1, LZTFL1, IFIH1, CCL5

Column: mmc2.xlsx-Supplementary_Table_2-Unnamed_4
Genes (7): ICAM1, RAVER1, TNF, IFNB1, IFIH1, LZTFL1, CCL5

Column: mmc2.xlsx-Supplementary_Table_3-Unnamed_7
Genes (6): CCL5, IFNB1, IFIH1, ICAM1, LZTFL1, RAVER1

Column: mmc2.xlsx-Supplementary_Table_4-Unnamed_1
Genes (21): SLC6A20, LARS2, IFNAR2, LZTFL1, LIMD1, FYCO1, SACM1L, MYDGF, IFNAR1, ZGLP1, RAVER1, ICAM3, TYK2, OAS1, FDX2, OAS3, OAS2, IL10RB, CCR9, MRPL4, DPP9
